Paper: PMC3921136 (part 4 of 4)
Source: Rummagene, which extracts columns of genes from supplementary tables. Genes are given as human symbols even where the study used another organism, and not in the table's order.

Column: CIN-13-2014-021-s001.pdf-177-SCHIP1
Genes (69): SCML4 SCRT1 CAVIN2 SDR39U1 SCN8A SCNN1A SCNN1D SDC4 SDC3 SCOC SCLT1 SCMH1 SCUBE3 SDCBP2 SCP2 SCT SCO1 SDF2L1 SDF2 SDCCAG8 SCN4B SCN2B SDHB SCYL3 SDC1 SCNN1G SDHD SDCBP SCN5A SCYL1 SCUBE1 SDR16C5 CWC27 SCYL2 SCO2 ENTR1 SCN7A SCN11A SCNM1 SCRN1 SDK2 SCN1B SCTR SCN10A SCN2A GORAB SDHA SCN4A SCRN2 SDC2 SCN3A AIMP1 NEMF SCPEP1 SCML2 SCN3B SCRIB SDR42E1 SDHC SCRN3 SCN9A SCRG1 SDK1 SCN1A SCIN SDAD1 SDR9C7 SDF4 SCUBE2

Column: CIN-13-2014-021-s001.pdf-178-SDS
Genes (72): SEMA4B SEC14L5 SELL SEMA5A SEC14L1 SEL1L SEC14L2 SEMA5B SENP1 SEH1L SELENOS SEC31A SELPLG SELENOT SEC24B SELENON SECISBP2 SENP2 SENP8 SEMA4A SEC24D SEMA6A SEC11A SEMA3G SEMA4F SELENOK SELENOI SELE SEC61A1 SECTM1 SEMA3D SEMA3C SEC62 SEMA7A SEC22B SEMA3A SEC16A SEMA3B SEMA6D SELENOM SEC14L4 SEC24C SEC61B SEC63 SEMA3E SEMG1 SENP5 SEMG2 SEMA4D SEC23IP SELP SEPHS2 SEMA3F SEC13 SEMA6B SEPHS1 SENP3 SENP6 SEMA4G SEC23B SEC22C SEC14L3 SELENBP1 SEC23A SDSL SEMA4C SEC31B SEMA6C SEC22A SENP7 SEC61G SEC11C

Column: CIN-13-2014-021-s001.pdf-179-SEPP1
Genes (58): SERPINC1 SERPINA3 SERPIND1 SERINC2 SERP1 SERPINB9 SERF1B SERPINA6 SERINC1 SERPINE2 SERPINA12 SERTAD3 SERPINA11 SERPINF2 SERPINB7 SETBP1 SERTAD2 SERPINA9 MSRB1 SERPINA4 SETD1A SERPINH1 SERPINB11 SESTD1 SEPSECS SERPINB5 SERPING1 SERPINA10 SERPINB12 SET SERPINA7 SERTAD1 SERGEF SETD3 SERPINB1 SERTAD4 SERPINB3 SERINC3 SERAC1 SERPINB2 SESN2 SERP2 SERPINA1 SESN3 SERPINF1 SERF2 SERPINB8 SERBP1 SERPINB6 SERPINB13 SERPINB10 SELENOW SETD2 SESN1 SERPINE3 SERPINB4 SERPINI2 SERPINA5

Column: CIN-13-2014-021-s001.pdf-180-SETD4
Genes (68): SETDB1 SFT2D2 SFXN5 SRSF1 SFRP2 SFSWAP SREK1 CLASRP SRSF6 SRSF3 SF3B2 SFMBT1 SF1 SETD5 SEZ6L2 SGCA SGCD SFRP5 SFRP1 SRSF4 SRSF8 SRSF2 SRSF7 SETDB2 SFPQ SF3B6 SFT2D1 SETD6 SRSF9 SF3A3 SF3B3 SFTPB SFXN3 SF3A2 SETMAR SUGP1 SCAF11 SF3B5 SGCB SFTPC SF3A1 KMT5A AKAP17A SEZ6 SFTPA1 SFXN4 SFI1 TRA2B SFTPD SRSF11 SRSF5 SFTPA2 SGCE SCAF4 SFXN1 SFTA2 SETD7 SFRP4 SF3B4 SFXN2 SREK1IP1 SUGP2 SFN SFT2D3 SF3B1 PNISR SEZ6L SETX

Column: CIN-13-2014-021-s001.pdf-181-SGCG
Genes (70): SGK3 SH3BP2 SH3YL1 SH3BP5 SGO2 SH2B2 SGCG SH3BGRL SGIP1 SHH SHBG SGO1 SHMT1 SH2D3C SH3D19 SGTA SH3GL2 SHANK2 SHB SGSM2 SH3KBP1 SGPP2 SH2D2A SHISA4 SH3GLB2 SH3GL3 SH2D4A PEAK1 SHMT2 SHANK3 SH2B3 SGMS2 SGK2 SH3GL1 SGPP1 SH3BGRL3 POMK SHC3 SH3BP4 SHISA3 SH3RF2 SH3PXD2A SH3PXD2B SHD SGPL1 SHKBP1 SH3TC1 SGSM3 SGMS1 SH2D3A SH3TC2 SHARPIN SH2D1A SGK1 SHISA5 SH3RF1 SH2B1 SHCBP1 SH3BGR ARHGEF26 SHANK1 SH3BGRL2 SH2D1B SGSH SHC1 SH3BP1 SGCZ SH3GLB1 SGTB SH3BP5L

Column: CIN-13-2014-021-s001.pdf-182-SHOC2
Genes (71): SIGLEC1 SIDT1 SIRPB2 SLAIN1 SIRT7 SIGLEC12 SIPA1L3 SIX4 SIGLEC5 SHROOM4 SIX3 SIX6 SHROOM1 SIK1 SIL1 SHOX SIGMAR1 SIRT4 SIRPG SIPA1L2 SKIC2 SKAP2 SIM2 SIGIRR SKAP1 SIGLEC10 SKI SIDT2 SIAH2 SIT1 SKP2 SHOX2 SHQ1 SIK2 SKP1 SIN3A SHPRH SIGLEC7 MTREX SIAH1 SIPA1L1 SIX5 SLA2 SIRPB1 SKIL SIRPD SIX2 SIRT3 SIX1 SIM1 SI SIN3B SIRT6 SHROOM2 SLA SIRT2 SIRT5 SIGLEC8 SIGLEC11 SIAE SIRT1 SLAMF6 SIPA1 SLAMF7 SLAMF1 SHPK SIVA1 SHROOM3 SIGLEC9 PMEL SIRPA

Column: CIN-13-2014-021-s001.pdf-183-SLAMF8
Genes (70): SLC15A2 SLC1A7 SLC12A3 SLC16A1 SLC20A1 SLC1A6 SLC12A1 SLC17A1 SLC13A1 SLC14A1 SLC12A7 SLC13A4 SLC17A3 SLC17A2 SLC12A9 SLC19A1 SLC18A1 SLC10A6 SLC16A7 SLC1A1 SLC13A5 SLC22A12 SLC16A14 SLC18A3 SLC12A8 SLC12A6 SLC16A10 SLC13A2 SLC19A3 SLC16A6 SLC22A11 SLBP SLC10A3 SLC13A3 SLC22A10 SLC12A2 SLC17A6 SLC15A4 SLC14A2 SLC16A4 SLC12A5 SLC16A11 SLC16A8 SLC19A2 SLC1A3 SLC10A7 SLC15A1 SLC17A4 SLC20A2 SLC22A1 SLC11A2 SLC17A5 SLC1A2 SLC16A9 SLC17A7 SLC1A4 SLC16A5 SLC16A12 SLC10A1 SLC15A3 SLC10A2 SLC16A13 SLC17A8 SLAMF9 SLC10A4 SLC1A5 SLC16A2 SLC11A1 SLC12A4 SLC10A5

Column: CIN-13-2014-021-s001.pdf-184-SLC22A13
Genes (66): SLC25A15 SLC25A31 SLC8B1 SLC25A18 SLC25A44 SLC25A36 SLC22A3 SLC25A23 SLC25A22 SLC25A4 SLC25A12 SLC25A5 SLC22A24 SLC25A26 SLC25A16 SLC22A5 SLC25A21 SLC25A46 SLC25A20 SLC25A39 SLC67A1 SLC26A1 SLC25A41 SLC22A25 SLC22A23 SLC22A14 SLC22A17 SLC25A33 SLC23A3 SLC25A27 SLC23A1 SLC25A30 SLC22A15 SLC22A16 SLC25A45 SLC25A29 SLC25A6 SLC25A43 SLC24A1 SLC22A6 SLC23A2 SLC25A35 SLC25A37 SLC25A38 SLC24A4 SLC25A19 SLC25A14 SLC22A2 SLC25A25 SLC25A10 SLC24A2 SLC25A3 SLC22A8 SLC22A9 SLC25A32 SLC25A28 SLC22A4 SLC25A24 SLC25A11 SLC25A17 SLC25A40 SLC25A34 SLC25A13 SLC25A1 SLC25A2 SLC24A3

Column: CIN-13-2014-021-s001.pdf-185-SLC26A11
Genes (68): SLC35F2 SLC35A3 SLC27A6 SLC29A1 SLC2A13 SLC29A4 SLC30A4 SLC27A5 SLC35B3 SLC26A8 SLC31A1 SLC31A2 SLC34A1 SLC35E3 SLC26A9 SLC2A7 SLC26A7 SLC35D1 SLC35H1 SLC35A4 SLC26A3 SLC28A2 SLC33A1 SLC2A9 SLC29A3 SLC30A6 SLC28A3 SLC28A1 SLC35B1 SLC2A4 SLC30A1 SLC26A5 SLC32A1 SLC2A4RG SLC27A4 SLC26A4 SLC2A10 SLC34A2 SLC35A2 SLC35A1 SLC35D2 SLC35E4 SLC30A2 SLC30A7 SLC2A2 SLC35B2 SLC30A9 SLC30A3 SLC2A3 SLC35E1 SLC27A2 SLC30A8 SLC30A5 SLC35B4 SLC27A1 SLC29A2 SLC2A6 SLC35C1 SLC34A3 SLC26A2 SLC35A5 SLC26A6 SLC2A11 SLC35F3 SLC2A5 SLC30A10 SLC2A12 SLC2A8

Column: CIN-13-2014-021-s001.pdf-186-SLC35F4
Genes (73): SLC39A11 SLC39A13 SLC5A11 SLC36A4 SLC4A10 SLC5A1 SLC39A1 SLC39A6 SLC3A2 SLC47A1 SLC38A2 SLC45A3 SLC39A8 SLC4A1AP SLC4A2 SLC5A2 SLC4A7 SLC35F5 SLC38A7 SLC5A10 SLC4A9 SLC48A1 SLC39A7 SLC5A12 SLC37A1 SLC4A4 SLC4A3 SLC47A2 SLC38A4 SLC46A2 SLC41A3 SLC39A5 SLC36A1 SLC39A4 SLC44A2 SLC5A3 SLC38A3 SLC39A9 SLC38A8 SLC3A1 SLC46A3 SLC5A4 SLC4A8 SLC43A3 SLC45A2 SLC46A1 SLC44A1 SLC36A2 SLC38A11 SLC38A6 SLC43A2 SLC39A2 SLC44A5 SLC39A12 SLC37A2 SLC4A11 SLC39A10 SLC44A3 SLC37A3 SLC41A2 SLC40A1 SLC38A10 SLC44A4 SLC38A1 SLC39A14 SLC39A3 SLC4A1 SLC41A1 SLC37A4 SLC38A9 SLC43A1 SLC38A5 SLC4A5

Column: CIN-13-2014-021-s001.pdf-187-SLC5A5
Genes (74): SLC9A5 SLC6A12 SLCO1C1 SLC6A13 SLC7A2 SLITRK2 SLC9A9 SLC6A17 SLC6A11 SLITRK4 SLC6A14 SLCO5A1 SLC9A8 SLCO1B3 SLC5A7 SLC7A3 SLCO4A1 SLC7A5 SLC7A8 SLFN12 SLC7A9 NHERF2 SLC6A9 SLCO2A1 SLC5A8 SLCO1A2 SLC9A7 SLC7A1 SLCO2B1 SLC7A6 SLC9A4 SLC6A15 SLC7A13 SLC7A4 SLC5A9 SLITRK6 SLC6A20 SLC9A3 SLC6A19 SLC6A18 SLITRK1 SLC6A8 SLC6A2 SLCO1B1 NHERF1 SLFN13 SLFN5 SLC6A6 SLC7A11 SLC7A7 SLC7A10 SLC6A4 SLC9A2 SLC6A7 SLC6A3 SLIT2 SLFN11 SLCO6A1 SLC8A1 SLK SLC6A5 SLC6A16 SLC8A3 SLITRK3 SLIT1 SLC6A1 SLC9A1 SLMAP SLFNL1 SLC5A6 SLC7A6OS SLC9A6 SLC7A14 SLIT3

Column: CIN-13-2014-021-s001.pdf-188-SLMO1
Genes (64): SMOC2 SMARCC2 SMAD9 SMN2 SMR3B SMAD5 SLPI SMC3 SMARCAD1 SMTN SMARCAL1 SMAD4 SMC1B SMCHD1 SMCR8 MIEF2 SMC1A SMPDL3B SMC4 SMAD1 SMOC1 SMC6 SMG6 SMAP1 SMARCD2 SMARCB1 SMAD3 SLTM SMO SMARCE1 SMR3A SMC5 MIEF1 PRELID3B SMPD1 SMN1 SMPX SMNDC1 SMG1 SMPDL3A SMS SMARCD1 SMAP2 SMPD3 SMARCA5 SMPD2 SMARCA2 SMPD4 SLURP1 SMTNL1 SLN SMARCD3 SMAD2 SLU7 SMU1 SMC2 SMARCA4 SMARCA1 PPP4R3B SMG7 SMOX SMARCC1 SMG5 PPP4R3A

Column: CIN-13-2014-021-s001.pdf-189-SMUG1
Genes (70): SNX14 SNAPIN SNRPD2 SNX1 SNRPC SMYD1 SNX25 SNUPN SNAPC4 SNRNP70 SNRNP200 SNRK SNCB SNX10 SNRPD1 SNRPD3 SNX11 SNAI2 SNRPE SNAP47 SNAP91 SNTB1 SNX13 SNX12 SMYD3 SNRPB SNAP23 SNAPC2 SNX16 SNX15 SNRPN SNW1 SMYD5 SNRPF SNRNP35 SNX19 SNRNP48 SNX17 SNX18 SNF8 SNRNP27 SND1 SNRNP25 SNX24 SMYD2 SNX22 SNRNP40 SNAPC3 SNTG2 SNX2 SNIP1 SNTA1 SNRPA1 SNPH SNRPG SNX21 SNRPB2 SNCG SNAPC1 SNCAIP SNTB2 SNAI1 SMURF2 SNCA SNAI3 SNRPA SNTG1 SNAPC5 SNAP25 SNN

Column: CIN-13-2014-021-s001.pdf-190-SNX26
Genes (69): SOD3 SORL1 SOX2 SOCS5 SNX33 SNX9 SOD2 SOAT2 SNX8 SNX27 SOD1 SOSTDC1 SOST SNX3 SP140 SPACA5 SOCS2 SOX3 SNX32 SP5 SOX7 SORT1 SPAG1 SOX10 SP7 SORCS1 SOX11 SNX4 SPA17 CAPN15 SOCS4 SPACA3 SOX18 SOX21 SORBS1 SOX4 SOCS3 SOX17 SPAG17 SOX30 SORCS2 SPACA1 SOCS6 SNX6 ARHGAP33 SOX1 SP140L SP110 SON SP100 SPAG16 SPACA4 SOS1 SOAT1 SOCS1 SP1 SOS2 SOX14 SOHLH2 SOX9 SOX6 SORCS3 SOBP SORBS2 SORBS3 SORD SNX7 SNX5 SOX13

Column: CIN-13-2014-021-s001.pdf-191-SPAG4
Genes (70): SPATA9 SPIN2A SPATA1 SPAG8 SPIN2B SPIN1 SPATA2 SPINK6 SPATA17 SPG7 SPIRE1 SPATA16 SPATS2 SPAST SPAM1 SPATA7 EPPIN SPINK13 SPC25 SPATA19 SPATA2L SPINK1 SPATA20 SPIRE2 SPG21 SPDEF SPATA13 SPATA6 SPARCL1 SPHK1 SPNS1 SPANXA1 AFG2B SPARC CBY2 SPANXD SPN SPATS1 SPANXC SPI1 SPATA4 SPINT1 SPATA3 SPEN SPINK5 SPINK2 SPESP1 SPEF2 AFG2A SPAG6 SPHK2 SPAG7 SPG11 SPINK7 SPART SPAG9 SPEF1 SPANXB1 SPCS2 SPATA22 SPCS1 SPIC SPEG SPINT2 SPCS3 SPIB SPINK4 SPAG5 SPNS3 SPATA18

Column: CIN-13-2014-021-s001.pdf-192-SPO11
Genes (70): SPOCK3 SPRY4 SPTLC2 SRC SPRR1B SSC4D SRGN SPRED1 SPRY2 SRGAP3 SPSB3 SRP19 SPTB SPRR4 SPRR2E SPP1 SPSB2 SRF SRP68 SRFBP1 SPPL2B SPOPL SQSTM1 SPTA1 SRP9 SRGAP2 SPON1 SPR SRBD1 SRGAP1 SPOP SPTBN2 SPTLC1 SPTBN5 SPRR1A SPRR3 SRP14 SPPL2A U2SURP SPTAN1 SRP72 SPZ1 SPSB4 SRD5A3 SRCAP SRM SPSB1 SPP2 SPON2 SQLE TRIM51 SRD5A1 SRMS SPRR2G SQOR SPTBN4 SPOCK2 SRD5A2 SPTBN1 SPRR2D SPRYD3 SPRY3 SRA1 SRI SPOCD1 SPRY1 SPTLC3 SRP54 TECRL SPOCK1

Column: CIN-13-2014-021-s001.pdf-193-SRPK1
Genes (67): SSBP2 ST8SIA5 SRPX ST8SIA2 ST3GAL4 SRY DENND2B ST7L SSBP1 SSTR3 SSR4 SSU72 ZNRD2 SRPRB SRPK3 SSNA1 ITPRID2 SRPK2 SSX2IP SSTR4 SSTR1 ST3GAL2 ST6GAL1 ST6GALNAC1 ST6GALNAC2 SSX5 SSBP3 ST8SIA3 SRR SSH3 SRRM2 SSX3 SST ST8SIA1 ST3GAL6 SSH1 ST13 ST6GALNAC4 SSTR5 SSR3 ST3GAL3 SRPRA ST6GAL2 SRPX2 SRRM1 SS18 SSPN SRSF12 SS18L1 ST3GAL1 SSR1 SSTR2 ST8SIA4 ST6GALNAC3 SSX4B SSX1 ST14 ST7 SS18L2 SSRP1 SSX7 ST18 SSB ST6GALNAC6 ST3GAL5 SRXN1 SSBP4

Column: CIN-13-2014-021-s001.pdf-194-STAB1
Genes (69): STARD7 STAT6 STON1-GTF2A1L STC1 STC2 STK32C STEAP4 STK32B STON2 STARD6 STEAP3 STAR STAM STAMBP STAT3 STOML1 STK16 STMN2 STMN1 STAU1 STK40 STOML2 STMN4 STK24 STK10 STMN3 STATH STK35 STARD10 STK38L STAP1 STK31 STK25 STAU2 STK39 STAP2 STARD8 STAT5A STK33 STK36 STK3 STEAP2 STARD13 STK4 STK17B STK32A STIP1 STARD3 STAC2 STARD5 STARD4 STK11 WHR1 STARD3NL STAG2 STOM STAG3 STOML3 STAB2 STIM1 STAM2 STAC STAG1 STK38 STBD1 STAC3 STEAP1 STK17A STIM2

Column: CIN-13-2014-021-s001.pdf-195-STON2
Genes (71): SUMF2 STX1B SUPT6H STX18 STX11 SULT4A1 SUPT4H1 STX1A STYXL1 SULT1A4 SURF4 SUN3 SUMO2 STX16 STX7 STX3 STUB1 STX2 SUGT1 SULF1 STX17 SUOX STX6 STRBP STRADB SULT2B1 STRN4 STX4 SUPT16H STX10 STRN SUCLG1 SUCLA2 SUCLG2 STT3A SULT1A2 SULT1C2 SUCNR1 SULT1B1 STRAP STRN3 SUMO3 STYX STOX2 SUPT5H STT3B SULF2 SULT1C3 SUB1 SULT1C4 STS SUPT7L SUPV3L1 STRC STXBP3 STOX1 STYK1 SUMF1 STXBP1 STXBP2 STX12 STRA6 SUFU SUPT3H SURF1 SULT1E1 SULT2A1 STX5 STXBP5 STXBP6 SULT6B1

Column: CIN-13-2014-021-s001.pdf-196-SURF6
Genes (71): KMT5B SVOPL SYDE2 SYNPR SYF2 SYTL5 SUZ12 SVIL TBXT SYNM SUSD3 SYAP1 SYNJ2BP SYCP1 SYCP3 KMT5C SYT2 SYNGR1 SUSD1 SYP SYT10 SYN3 SYPL1 SYT3 SYK SYN2 SYNJ2 SYT9 SYTL4 SYT7 SYT12 TAAR5 SYNE1 SYMPK SYT1 SYTL1 SYNCRIP TAAR2 SUV39H1 SYPL2 SYS1 SYN1 SYNPO SYNC SV2A SYNE2 SYNGR4 SYNPO2L SYT11 SYT13 SYCN SVEP1 SYNGR2 SYCP2 SYT17 SYVN1 SYNGAP1 SYTL3 SUV39H2 SUSD4 SYT4 SUSD2 TAAR1 SWAP70 SV2B SYNGR3 SYNJ1 SYT6 SYT5 SYDE1 SYTL2

Column: CIN-13-2014-021-s001.pdf-197-TAAR6
Genes (75): TAGLN2 TAF2 TAS2R39 TAF15 TACR1 TAF6L TAL2 TAF7L TAGAP TANK TAP1 TAS2R10 TADA3 TAGLN TAS1R2 TAP2 TAC1 TAS2R3 TAAR8 TAF9 TARP TAF5 TAC4 TADA1 TAF4B TAF6 TADA2A TANC2 TAPT1 TAF1L TAF13 TAF8 TALDO1 TAPBP TAOK1 TAF11 TAF5L TAOK2 TAPBPL TAS2R38 TAF4 TARS3 TARS1 TAS2R40 TAF9B TAL1 TARBP2 TAOK3 TARS2 TAS2R16 TAS2R1 TAS1R1 TAF12 TAS2R14 TAS2R4 TACC1 TACSTD2 TAF1D TAF1C TAF10 TACC2 TAF1A TAS1R3 TARBP1 TACR2 TAF1B TACR3 TAF1 TAAR9 TAF7 TAS2R13 TAC3 TARDBP TAGLN3 TACC3

Column: CIN-13-2014-021-s001.pdf-198-TAS2R41
Genes (72): TBC1D9 TBL3 TBKBP1 TBC1D13 TBK1 TBX22 TAS2R7 TBC1D4 TBL2 TBX21 TBCEL TBC1D3 TBC1D10B TBC1D17 TBX1 TAS2R20 TAS2R46 TATDN3 TBC1D19 TBC1D14 TASP1 TBX3 TBX15 TATDN1 TBC1D20 TBC1D22A TBCB TAX1BP1 TAT TBX19 TBC1D8B TAX1BP3 TBCCD1 TAS2R31 FASTKD4 TBC1D2 TBCC TBL1X TBX2 TAS2R19 TATDN2 TBCD TBC1D1 TBL1Y TBCE TBC1D7 TBC1D25 TBC1D21 TBC1D15 TBX18 TBC1D12 TBC1D5 TAS2R60 FYRD1 TAS2R43 TBC1D8 TBC1D9B TBP TAS2R9 TAS2R50 TBC1D16 TBPL1 TBC1D10A TAS2R5 TBC1D2B TBCA TBC1D22B TBC1D23 TBR1 TAS2R8 TAS2R45 TBL1XR1

Column: CIN-13-2014-021-s001.pdf-199-TBX5
Genes (63): TDG TCN1 TCF7L2 TDP1 TEAD3 TDRD7 TC2N TCIRG1 TCP1 TCN2 TCL1A TCEAL8 ELOA2 TECTA TCERG1 TCTN1 TCEAL2 TCERG1L DYNLT5 ELOA TEAD4 TCTN3 DYNLT2 TCHH CRIPTO TEAD2 TCF15 TCF12 DYNLT2B TEF TCHP TCFL5 TCL1B TDO2 TCEA3 TCP11L1 TCP10L TCTN2 TCEAL7 ELOC TCOF1 TCEAL1 TCF21 TBX6 TCEA2 TBXAS1 TCF7L1 TCTA TCAP TDRD1 TBXA2R TCEAL4 TDRD3 ELOB TCF7 TEC TCF4 TDRKH TCEAL5 TEAD1 TCEA1 TECTB TCP11L2

Column: CIN-13-2014-021-s001.pdf-200-TEK
Genes (70): TFG TGFA TEKT1 TFRC TERF1 TEP1 TFAP2D TEX28 TGFB1I1 TES TFAP2C TGFB3 TFAP4 TELO2 TEX14 TFEB TEKT4 TNS2 TFF2 TGM7 TFCP2L1 TESC TGM1 TFF3 TEX13A TGM3 TGFB1 TGDS TERT TESK1 TGFBR1 TFB2M TESK2 TF TEX12 TGM2 TFPT TFAP2A TGIF2 TGFBI TFPI2 TGFBRAP1 TEK TFAM TEX261 TEX101 TFDP2 TGIF1 TGIF2LY TGOLN2 TGFBR3 TFIP11 TGM4 TEX13B TERF2IP TERF2 TGFBR2 TEX11 TFR2 TFPI TEX264 TFE3 TEKT2 TEX10 TEX2 TFF1 TG TFAP2B TGFB2 TFDP1

Column: CIN-13-2014-021-s001.pdf-201-TGS1
Genes (71): THSD1 TIGD4 THAP3 TIMP1 TIMM8A TIMM23 THOP1 TIMM9 THOC1 TIMELESS TIMM17A THBS3 THRAP3 THOC5 THEM4 TIMM22 NELFCD THRA TIGD6 TIMM8B TIGD7 THAP2 TIA1 THOC6 ACOT13 THNSL1 THOC2 THY1 TIAL1 TIAM2 TIAM1 THAP10 TIMM10 THUMPD2 TIGIT TIMP2 SPMAP2 THPO TH THAP6 TICAM1 THBD TIMM17B THADA ALYREF THYN1 THSD4 THAP9 THRB TIE1 THOC3 THAP7 THAP1 THAP4 THTPA THUMPD1 THUMPD3 THAP8 THSD7A TIGD2 TIGD3 TIMM13 THBS4 TIMM44 TIGD5 TIMD4 THBS1 THNSL2 THOC7 THG1L THBS2

Column: CIN-13-2014-021-s001.pdf-202-TIMP3
Genes (71): TMC8 TM6SF2 TM4SF4 TLR5 TLN2 TK1 TLK2 TMC2 TM2D3 TINF2 TM7SF2 TIPIN TIRAP TM7SF3 TM9SF1 TLR2 TMC4 TLR3 TLR8 TKTL1 TLE2 TLR9 TJP1 TM9SF2 TM4SF20 TLL1 TM4SF5 TINAGL1 TM4SF19 TMC6 TLR10 TLK1 TJAP1 TLL2 TJP2 TM9SF4 TLN1 TLX1 TMC3 TLR1 TM4SF1 TLE6 TMBIM4 TM2D2 TMC5 TIPARP TLE4 TLE1 TKT DCSTAMP TIPRL NSA2 TMC7 TLR4 TLR7 TLX3 TM6SF1 TMC1 TMBIM6 TMBIM1 TLCD1 TLE3 TK2 TM2D1 TM9SF3 TLX2 TINAG TM4SF18 TIMP4 TLR6 TJP3

Column: CIN-13-2014-021-s001.pdf-203-TMCC1
Genes (76): TMEM117 TMEM126B TMEM11 TMEM141 TMEM160 TMED2 TMEM154 TMED6 TMEM14C TMEM138 TMEM115 TMEM14A TMEM130 LDAF1 TMCC3 TMEM170A TMCO5A TMEFF1 TMEM147 TMEM167B TMEM116 TMEM140 TMEM176A TMEM175 TMED10 TMED3 TMEM129 TMEM168 TMEM161B TMEM128 TMED9 TMEM121 TMED4 TMCO4 TMEM14B SLC9D1 EMC3 TMEM107 TMEM134 TMEM125 IGFLR1 CATSPERD TMCO1 TMEM109 TMEM151A TMED1 TMEM169 TMEM106C TMEM106B TMEM167A TLCD5 TMEM123 TMEM135 TMCC2 TMEM101 TMEM163 TMEFF2 TMEM156 TMEM100 TMEM120A TMEM132A TMCO6 TMEM126A TMEM165 ARHGAP42 TMEM132C TMEM102 TMEM161A TMEM127 TMEM106A TMED5 TMEM144 TMEM158 TMEM108 SMIM43 STING1

Column: CIN-13-2014-021-s001.pdf-204-TMEM176B
Genes (72): TMEM39A TLCD4 PIP4P1 TMEM218 TMEM47 AGMO TMEM18 MACO1 TMEM38A TMEM222 TMEM53 SLC35G2 TMEM209 TMEM59 TMEM178A TMEM25 TMEM184A TMEM185B TMEM52 TMEM45A TMEM38B VMA12 TMEM204 TMEM184C TMEM44 CLTRN TMEM217 TMEM54 TMEM186 FAABTP CEMIP2 TMEM60 SLC35G1 TMEM33 NEMP2 TMEM216 TMEM219 TMEM196 CNEP1R1 TMEM187 TMEM39B TMEM45B TMEM37 CDC50A TMEM220 PIP4P2 TMEM190 TMEM26 TMEM203 PACC1 TMEM40 TMEM35A TMEM42 SLC68A1 TMEM177 NDC1 TMEM205 TMEM59L TMEM208 TMEM61 TMEM50A TMEM192 RXYLT1 TMEM200A TMEM50B TMEM202 TMEM51 TMEM185A TMEM43 NEMP1 TMEM214 TMEM184B

Column: CIN-13-2014-021-s001.pdf-205-TMEM62
Genes (70): DRAM2 TMPRSS5 TMIGD1 TMTC2 TMPRSS3 TMEM63A TMEM9B TMEM89 TNFRSF10C TMEM92 TNFAIP2 TMIE TMEM9 TNFRSF10A TMTC3 TMEM87B TMPO TMPRSS11E TNFAIP8 TIPE2 TMEM69 TMSB4X SARAF TMEM80 TMEM81 TMEM86B TMTC4 TMEM67 EMC6 TNC TMPRSS6 TMEM63B TMPRSS11D TMEM87A TMEM79 TMPRSS9 TMSB10 TNFRSF10B TMEM88 TMOD2 TMUB1 TMEM68 TMF1 TNFAIP1 TMPRSS7 TIPE1 TMPRSS11A TMUB2 TMSB15B TNFAIP6 TMPRSS11F TMSB4Y PGAP6 TMPRSS13 TMPRSS4 TMOD4 TMEM71 TMOD1 TMEM98 TNF TMPRSS2 TMEM74 TMPRSS11B EMC4 TMIGD2 TMLHE TMSB15A TMTC1 TNFAIP3 TMEM70

Column: CIN-13-2014-021-s001.pdf-206-TNFRSF10D
Genes (67): TNFRSF11A TNIP2 TNKS2 TNS3 TNK2 TNNT1 TNFRSF1A TOLLIP TNMD TNRC6C TNFRSF21 TNRC6A TNFRSF12A TNFRSF25 TNFRSF4 TOE1 TNNI3 TNP1 TOB1 TNFRSF8 TNXB TNFRSF13B CNOT12 TNIP3 TOM1L2 TNK1 TNR CELF3 TNFRSF18 TNFRSF17 TOB2 TNFRSF1B TNFRSF9 TNS1 TNFSF13 TNNC1 TNIP1 TNFSF18 TNFSF12 TNP2 TNFSF8 TNFRSF6B TNNI1 TNPO3 TNFSF9 TNPO2 TNS4 TOMM22 TNFSF15 TNFRSF13C TNFSF10 TNFRSF14 TOM1L1 TNFRSF19 TNFSF11 TOMM34 TOMM20 TOM1 TNNC2 TNKS TNNT3 TNRC6B TNNT2 TNNI2 TNFSF4 TNPO1 TNFSF13B

Column: CIN-13-2014-021-s001.pdf-207-TOMM40
Genes (69): TP63 TOR1B TRADD TPBG TPX2 TOP2B TPH2 TPH1 TPPP3 TOR3A TPSG1 TPI1 TRA2A TRABD TOMM70 TOX2 TP53TG3 TPO TRAF1 TPD52 TOP1MT TPCN2 TRA TOP1 TPTE TOR1AIP1 TOX TOP3A TP53I11 TOP3B TPMT TPSD1 TOR1A TPD52L1 TOX3 TPPP2 TP73 TP53BP2 TPM2 TP53I13 TP53 TOP2A TPK1 TP53INP1 TOPORS TPCN1 TOX4 TPST1 TPST2 TPM1 TPP2 TOR2A TPPP TOMM6 TPM3 TP53BP1 TPM4 TPT1 TPD52L2 TP53TG5 TP53RK TPR TOPBP1 TOR1AIP2 TOMM40L TPRKB TOMM7 TPD52L3 TP53I3

Column: CIN-13-2014-021-s001.pdf-208-TRAF2
Genes (62): TRAK2 TRIM31 TRAF7 TRERF1 TRIM23 TRIM33 TRAPPC9 TRDN TRAIP TRIM15 TRAPPC4 TRAF3IP2 TRAF3IP3 TRAPPC3 TRIM28 TREX2 TRIAP1 TREML2 TRAFD1 TREX1 TRIM27 TRAPPC6A TRAF4 TRAF6 TRAM1L1 TRHR TRIM25 TRIM24 TRAM2 TRAM1 IFT54 TRIM3 TRIM22 TRIB2 TRIM13 TRAPPC10 TRAPPC6B TREM2 TRIM11 TRIM10 TRIB1 TRAT1 TRAPPC2 TRAP1 TRIM2 TRIM29 TRIM21 TRIM32 TRAF3 TRIM26 TRH TRDMT1 TRAK1 TREM1 TRIM17 TRIB3 TRAF5 TRAPPC2L TRIM14 TREH TREML1 TRAPPC1

Column: CIN-13-2014-021-s001.pdf-209-TRIM34
Genes (75): TRNAU1AP TRPC4 TYW2 TRIM66 TRIM47 TRPM3 TRIM54 TRPC7 TRIM4 TRPM7 TRPC1 TRIM65 TRIM7 TRPC6 TRIM39 TRMT2A TRIM44 TRIM49 TRIM63 TRIM35 TRIM56 TRPA1 TRPM1 TRMT61B TRMT1 TRMT11 TRIM68 TRMT2B TRIM62 TRIM36 TRNT1 TRIM9 TRIM64 TRIML2 TRIM50 TRIM52 TRIO TRIM69 TRPC3 TRIM5 TRMU TROAP TRIM38 TRIOBP TRPC5 TRIP12 TRPM2 TRIM58 TRO TRMT61A TRIM43 TRIT1 TRMT6 TRPM6 TRIP4 TRPM5 RO60 TRIP11 TRPM4 TRIP10 TRIM60 TRIM45 TRIM40 TRIM46 TRPC4AP TRIM59 TRIM8 TRIM41 TRIP6 TRIM37 TRPM8 TRIM6 TRIM42 TRIP13 TRIM48

Column: CIN-13-2014-021-s001.pdf-210-TRPS1
Genes (69): TSPAN10 TRPV2 TSHR TSC22D2 TSGA10IP TSPAN7 CEP41 TSG101 TRPV5 TRPV6 TSPAN6 TSEN54 TSPAN17 TRPT1 TSPYL2 TSC2 TSC22D4 TSR1 TSC22D3 TSPAN5 TSHZ1 TRRAP TRPV4 TSNAXIP1 TSC1 PRSS50 TSPAN11 TSKS PRSS58 TSGA13 TSEN2 TSLP TSR2 TSPAN32 TSPAN15 TRPV1 TSPAN19 TSPO TSPAN9 EIPR1 TSPAN31 TSPAN13 TSNAX TRUB1 TSPYL4 TSPAN18 TSPAN4 TSGA10 TSHZ3 TSKU TSHB TSPAN14 TSN TSPAN1 TSHZ2 TSPAN8 TSPAN33 TSC22D1 TSPYL5 TRPV3 TSEN34 TSPAN3 TSPAN2 TSPAN12 TRUB2 TSEN15 TSNARE1 TSPYL6 TSPY2

Column: CIN-13-2014-021-s001.pdf-211-TSSC4
Genes (65): TTR TSSK2 TTC19 TTC39B TTC4 TTC7B TTC31 TTLL13 TTLL2 TTYH1 TRAPPC12 TTC6 TTF2 TTC5 TTC3 TTLL12 TTC9 TTPAL TTLL4 EMC2 SKIC3 CFAP70 TTC27 TTC21B TDP2 TUB GFUS TTC38 TTC14 TTYH2 TTC16 TTC22 TTC23 TTC29 TTC1 TTC39C TTN TTBK2 TTLL5 TTLL7 TSSK3 TTC28 TTC32 TTC9B TTK TTC39A TTC17 TSSK1B TTC8 TTC33 TTC13 TSSK6 TTC21A TTL TTLL6 IFT70A TTC12 TTC23L TTPA TST TTC9C TTLL1 IFT56 TTC7A ODAD4

Column: CIN-13-2014-021-s001.pdf-212-TUB
Genes (64): TWIST1 TXLNB TXNDC11 TUBAL3 TXNDC2 TUBA3C TUBB2A TXN2 TUBG2 ERP44 TUG1 TUBGCP2 TUSC3 TULP2 TUBA4A TUBD1 TXN TUBG1 NME8 TMX1 TUBB4B TXK TXLNA TUBA1B TMX2 TUBGCP5 TMX4 NME9 TUBGCP4 TULP3 TXNL4A TUT1 TUBA1A TUBGCP3 TWF2 TUFM TUFT1 TWSG1 TMX3 TXNL4B TXNL1 TUSC2 TUBB1 TUBB6 TUBE1 TXNDC17 TXNDC12 TXNDC5 TUBA1C TUBB TXNDC9 TULP1 TXNIP TUBA8 TUBA3D TRARG1 TWF1 TUBGCP6 NPRL2 TUBB3 TWIST2 TULP4 TXNDC15 POLR1F

Column: CIN-13-2014-021-s001.pdf-213-TXNRD1
Genes (70): UBE2S TYW3 UBAP2 UAP1L1 TYRO3 UBE3A UBE2T UBAP2L UBE2E3 TYW1 UBE2J1 UBAC2 U2AF1 UBASH3A UBB UBE2I UBE2G1 UBE2E1 TYMS UBA2 UBE2W UBA1 UBE2H UBE2D2 UBE2D1 UBE2R2 UBD UBE2Q2 UBE2F UBE2O TYMP UBAP1 UBC UBE2M UBE2V2 U2AF2 TYSND1 UBE3B UBA3 UBE2N UBE2D4 UBE2U UBE2L3 UBE2V1 UBE2Z UBA6 TYRP1 UBE2C UBA7 UBA52 UBE2E2 UACA UBE2Q1 TYR UAP1 UBE2J2 UBASH3B UBE2A TYROBP UBE2G2 UBE2B UBE3C UBE2D3 UBE2K UBE2L6 U2AF1L4 TYK2 UBA5 UBAC1 TXNRD2

Column: CIN-13-2014-021-s001.pdf-214-UBE4A
Genes (73): ULBP2 ULBP3 UBP1 BLTP3A UBXN10 UGT2A3 UGGT2 UFSP2 UBR2 UIMC1 UFC1 UCN UBOX5 ULK1 UBR4 UBXN8 UHRF2 UCN3 UGT1A6 UGP2 UCHL3 UCKL1 UBL3 UGT2B4 UBR7 UBFD1 UBXN4 UFD1 UBTD1 UCK1 UCP2 UGCG UGT2A1 UBLCP1 ULBP1 UBXN11 UGT8 UFM1 UBR1 UBQLN1 UBXN1 UCHL5 UBTD2 UGT3A1 UBL7 UBQLNL UQCR10 UGT2B15 UBR3 UGT2B11 UEVLD UBR5 UHRF1 UBL4A UBE4B UHMK1 UBL5 UCN2 UGGT1 UCP3 UBQLN3 UBXN6 UGT2B10 UCHL1 UGDH UBN1 UCK2 UBQLN2 UBQLN4 UBXN2A UBIAD1 UGT2B7 ULK2

Column: CIN-13-2014-021-s001.pdf-215-ULK3
Genes (68): ATP5MK USP1 USP11 UPP1 URM1 USP18 UNC13B UPK3A USP15 UPF3A USHBP1 USF1 UPRT UQCRB USP17L2 UQCRH URGCP USF2 UNC93A UPK3B UROD UQCRC2 UNC13C UNC5CL UNC5C USH2A ULK4 UPB1 UPF2 UPF1 UMODL1 USO1 UPK1B UNC5D UQCRC1 USP14 UPK2 UPP2 UNC5A UROS UQCRFS1 UMOD UNC5B UQCRQ UNC45B USH1C UPF3B PRSS55 UPK1A USP10 USP16 UNC119B URB1 USE1 UNC45A USP2 UNC119 UNG UQCC1 USP13 UNKL UQCR11 URB2 UMPS UNC50 UROC1 UNC93B1 UNC13D

Column: CIN-13-2014-021-s001.pdf-216-USP20
Genes (69): USP33 USP29 USP32 VAMP7 UTP14C VAC14 VAMP3 USP35 VARS1 VASH1 KDM6A VAPA UVRAG USPL1 USP42 USP47 VASH2 USP26 UST USP39 UTP3 USP45 UTP18 VAMP5 USP53 VAMP2 USP28 UTP6 UTS2R USP5 USP43 USP9X USP6 UTS2 USP8 USP37 UTP15 UTY USP25 USP6NL UTP20 USP7 USP27X USP34 USP54 USP4 USP9Y USP21 VARS2 UTP11 VAMP8 USP30 USP44 UTP23 USP24 UTRN VANGL1 USP40 UTF1 USP46 USP38 USP3 USP31 VAMP4 USP22 VAMP1 UXT USP48 VAPB

Column: CIN-13-2014-021-s001.pdf-217-VASN
Genes (69): VN1R2 VIP VEZT VGLL4 VPS13B MAVS VCL VPS33A VPREB3 VCX2 VEGFB VEZF1 VAT1 VGLL2 VN1R3 VENTX VDAC2 VLDLR VGLL1 VCX3A VASP VPS13D VNN2 DCAF1 VCPIP1 VBP1 VCAN VPREB1 VPS26B VN1R1 VCP VPS18 VPS11 VIPR2 VILL VPS29 VN1R4 VPS13C VPS25 VIT VDAC3 VGF VMA21 VHLL VPS16 VIL1 VKORC1L1 VAX1 VIPR1 VPS33B VCAM1 VCY VEGFC VAT1L VIM VAV3 VN1R5 VAV1 VPS13A VCX3B VPS28 VAV2 VMO1 VGLL3 VNN1 VEPH1 VPS26A VKORC1 VEGFA

Column: CIN-13-2014-021-s001.pdf-218-VPS35
Genes (73): WDR1 VWA5A WDFY1 VWF VWA5B1 WASL VPS37C VPS45 VSTM1 WASF2 WBP2NL WDR20 VPS54 WDR18 VWA1 VWA5B2 VWA3B GALNT17 VPS37B VPS52 WARS1 VSX1 VTI1B VPS72 SPDYE1 VTI1A WBP2 DCAF5 VRK2 VPS39 WASF1 DCAF4L2 VPS37D VTA1 WDR13 VSTM2L VWA3A WDR12 WDR19 VSNL1 VRK1 RCC1L DCAF4 VSIG1 VTCN1 CFAP52 WAC WDHD1 WDR17 VSIG4 TCEAL9 WDFY3 BUD23 WAS VWC2 WDFY2 WBP4 VPS41 WARS2 VTN VPS36 VPS4A VSIG2 WBP1 VWDE VPS4B VWCE VPS37A VRK3 METTL27 WBP11 VSTM2A VPS53

Column: CIN-13-2014-021-s001.pdf-219-WDR23
Genes (72): WDR48 WDR89 WDR36 WEE2 WDR31 DCAF13 WDR41 WDR46 WDR76 WDR47 WDR26 WDR53 WDR6 WDR73 WDR45 WDR7 DPH7 DNAAF10 WDR62 DCAF8 WFDC1 WDR35 WDR24 WDSUB1 WDR5 SKIC8 WDR87 WDR70 WFDC12 WRAP53 WDR3 WDR64 WFDC13 CFAP57 WDR91 DCAF12L1 DYNC2I1 WFDC2 NTAQ1 TBC1D31 WDR25 WFDC11 WRAP73 WFDC10A WDR54 WDR74 POC1A WDR44 WDR4 WEE1 WDR59 WDR55 WDR75 CFAP251 WDR33 POC1B WDR45B WDR5B WDR82 WDR77 DCAF12 DAW1 WDTC1 DCAF7 WFDC10B WDR90 CFAP44 DYNC2I2 WDR37 DNAI3 DNAI4 DCAF10

Column: CIN-13-2014-021-s001.pdf-220-WFDC3
Genes (61): WNT5B CCN4 WNT16 WIPI2 WNT2B WWTR1 XAGE5 WNT10B NELFA WIF1 WRNIP1 WNT8A WTAP WT1 XAB2 WSCD1 WNK2 WNT9A WIPI1 WNT2 WFIKKN2 WNT10A WNT3A WNT6 WFIKKN1 WFS1 XAGE1B XAF1 WNT3 CCN5 NSD3 WRN NSD2 WNT5A PYM1 WIPF2 WFDC5 XAGE3 WNT1 WWP2 WWP1 WNK1 WNT7B WWC2 WNT11 WSB1 WNT8B WNK4 WFDC6 WIPF1 WWC3 WWOX CCN6 WFDC9 WNT7A GET1 WNT4 WWC1 WNK3 WSB2 WNT9B

Column: CIN-13-2014-021-s001.pdf-221-XCL1
Genes (70): XPO1 XYLT2 YY1 YWHAZ XPO7 YARS1 YBX1 XRCC5 XRCC3 PTGR3 XYLB XKR3 YPEL1 XPOT XPO4 YKT6 YIPF4 YIF1A YAF2 YPEL5 ZACN XG YIF1B YEATS4 XCL2 YIPF2 XRCC2 YWHAG XCR1 YARS2 XRN2 XDH YPEL3 YTHDF2 XPNPEP1 XPR1 YWHAQ YIPF5 XPC XYLT1 YWHAE YTHDC1 YBX2 XPA YME1L1 XPNPEP2 YTHDF1 XKR8 YLPM1 YAP1 XRCC1 YES1 YPEL4 XK XRCC6 XPNPEP3 YWHAB YY1AP1 YIPF3 YIPF1 XRCC4 XRN1 YRDC YTHDF3 YIPF6 XIAP YEATS2 XPO5 YTHDC2 ATP23

Column: CIN-13-2014-021-s001.pdf-222-ZADH2
Genes (70): ZBTB11 ZCCHC24 ZBED5 ZBTB7A ZBTB9 ZCCHC2 ZBTB39 ZBTB43 ZBTB1 ZCCHC14 ZC3H7A ZBED3 ZBTB42 ZAP70 ZC3H4 ZBTB17 ZC3H3 ZBTB20 ZBTB3 ZBTB2 ZC3H8 ZC3H7B ZC3H12A ZC4H2 ZBP1 ZC3H13 ZBTB26 ZBTB32 ZCCHC12 TUT4 ZC3H11A ZCCHC3 ZBTB5 ZC3H18 ZC3H14 ZCCHC17 ZCCHC4 ZC3HAV1 ZC3H10 ZBTB41 ZBTB45 ZBTB33 ZBTB48 ZBTB44 ZBTB37 ZAR1 ZBBX ZC3H15 ZBTB38 ZBED1 ZBTB8A RTL3 ZBED4 ZBTB16 ZBTB6 ZC3HAV1L ZBTB25 ZBED2 ZBTB22 ZBTB10 ZBTB4 TSLIG1 ZBTB7B ZBTB24 ZBTB12 ZAN ZCCHC10 ZC3HC1 TUT7 ZBTB40

Column: CIN-13-2014-021-s001.pdf-223-ZCCHC7
Genes (71): ZFP91 ZNF112 ZDHHC15 ZDHHC19 ZFX ZDHHC14 ZFP90 ZFP41 ZFYVE1 ZFP42 ZDHHC18 ZDHHC23 ZDHHC12 ZFYVE16 ZFP36 ZFP2 ZFHX4 ZFYVE19 ZNF106 ZCCHC8 ZHX1 ZFYVE21 ZFYVE27 ZFP37 ZFP62 ZGPAT ZDHHC11 ZFYVE9 ZDHHC17 RBSN ZER1 ZCWPW1 ZFAND2B ZFPM1 ZFAND2A ZDHHC5 ZDHHC9 ZFAND6 ZDHHC6 ZDHHC13 ZFAND3 ZDHHC21 ZCCHC9 ZFR ZHX2 ZFAND1 ZFY ZFP82 ZFP1 ZFHX3 ZEB2 ZDHHC22 ZDHHC1 ZFAND5 ZFC3H1 ZFP36L1 ZFP36L2 ZFPM2 ZDHHC20 ZDHHC16 ZDHHC3 ZBTB14 ZDHHC4 ZDHHC7 ZFPL1 ZCRB1 ZFP64 ZHX3 ZFP30 ZEB1 ZFP3

Column: CIN-13-2014-021-s001.pdf-224-ZIC1
Genes (67): ZMAT4 ZNF16 ZNF140 ZMAT5 ZMYND11 ZMYM3 ZNF155 ZIC1 ZNF18 ZNF142 ZKSCAN7 ZMYM1 ZNF138 ZNF177 ZNF148 ZMIZ2 ZKSCAN1 ZIC2 ZNF12 ZNF134 ZNF185 ZNF175 ZMAT1 ZMAT2 ZNF180 ZMYM4 ZNF133 ZNF117 ZMYM2 ZNF124 ZBTB35 ZMAT3 ZMYM6 ZNF10 ZNF146 ZNF121 ZIC3 ZNF132 ZNF165 ZMYND8 ZIM3 ZMYND19 ZNF181 ZMIZ1 ZNF174 ZNF101 ZKSCAN4 ZNF184 ZKSCAN5 ZMPSTE24 ZNF143 ZNF160 ZMYND15 ZNF157 ZNF114 ZIM2 ZMYND10 ZMYND12 ZNF136 ZKSCAN3 ZMYM5 ZNF135 ZNF141 ZIC4 ZNF107 ZSCAN26 ZNF14

Column: CIN-13-2014-021-s001.pdf-225-ZNF189
Genes (72): ZNF253 ZNF273 ZNF226 ZNF23 ZNF285 ZNF20 ZNF266 ZNF280D ZNF254 ZNF224 ZNF195 ZNF230 ZNF207 ZNF277 ZNF221 ZNF223 ZNF256 ZNF276 ZNF235 ZNF257 ZNF304 ZNF217 ZKSCAN8 ZNF232 ZNF24 ZNF267 ZNF222 ZNF280A ZNF275 ZNF205 ZNF211 ZNF197 ZBTB21 ZPR1 ZNF268 ZNF3 ZNF300 ZNF26 ZNF283 ZNF239 ZNF296 ZNF263 ZNF280C ZNF22 ZNF200 ZSCAN9 ZNF219 ZNF215 ZNF317 ZNF202 ZNF248 ZNF280B ZNF264 ZNF2 ZNF281 ZBTB18 ZNF213 ZNF229 ZNF25 ZNF214 ZNF302 ZNF227 ZNF287 ZNF236 ZNF19 ZNF274 ZNF225 ZNF286A ZNF250 ZNF208 ZNF234 ZNF284

Column: CIN-13-2014-021-s001.pdf-226-ZNF318
Genes (73): NOAZFP ZNF436 ZNF395 ZNF32 ZNF438 ZNF417 ZNF319 ZNF430 ZNF391 ZNF43 ZNF37A ZNF382 ZNF354B ZNF345 ZNF354C ZNF334 ZNF433 ZNF443 ZNF408 ZNF346 ZNF383 ZNF423 ZNF407 ZNF429 ZNF358 ZNF350 ZNF415 ZNF396 ZNF337 ZNF431 ZNF331 ZNF426 ZNF425 ZNF366 ZNF320 ZNF384 ZNF365 ZNF385A ZNF347 ZNF362 ZSCAN30 ZFHX2 ZNF414 ZNF410 ZNF44 ZNF326 ZSCAN32 ZNF41 ZNF404 ZNF35 ZNF367 ZNF394 ZNF418 ZNF419 ZNF333 ZNF441 ZNF341 ZNF398 ZNF385D ZNF335 ZNF416 ZNF34 ZNF324 ZNF385B ZNF343 ZNF440 ZSCAN31 ZNF397 ZNF432 ZNF420 ZNF329 ZNF442 ZNF354A

Column: CIN-13-2014-021-s001.pdf-227-ZNF443
Genes (72): ZNF503 ZNF532 ZNF490 ZNF543 ZNF496 ZNF552 ZNF564 ZNF502 ZNF571 ZNF559 ZNF556 ZNF501 ZNF536 ZNF446 ZNF562 ZNF486 ZNF510 ZNF512 ZNF492 ZNF511 ZNF546 ZNF570 ZNF554 ZNF48 ZNF548 ZNF541 ZNF550 ZNF512B ZNF519 ZNF526 ZNF497 ZNF555 ZNF516 ZNF561 ZNF527 ZNF563 ZNF551 ZNF514 ZNF521 ZNF513 ZSCAN25 ZNF557 ZNF524 ZNF558 ZNF540 ZNF547 ZNF480 ZNF444 ZNF518A ZNF454 ZNF451 ZNF491 ZNF507 ZNF45 ZNF462 ZNF529 ZNF461 ZNF449 ZNF493 ZNF567 ZNF506 ZNF57 ZNF467 ZNF445 ZNF488 ZNF560 ZNF544 ZNF549 ZNF485 ZNF569 ZNF565 ZNF483

Column: CIN-13-2014-021-s001.pdf-228-ZNF572
Genes (71): ZNF573 ZNF581 ZNF683 ZNF580 ZNF641 ZNF646 ZNF585B ZNF615 ZNF616 ZNF629 ZNF596 ZNF597 ZNF624 ZNF638 ZNF589 ZNF579 ZNF649 ZNF664 ZNF680 ZNF595 ZNF644 ZFP69B ZNF577 ZNF598 ZNF610 ZNF684 ZNF592 ZNF600 ZNF687 ZNF682 ZNF618 ZNF576 ZNF672 ZNF669 ZNF606 ZNF681 ZNF667 ZNF652 ZNF583 ZNF627 ZNF578 ZNF611 ZNF671 ZNF653 ZNF586 ZNF608 ZNF665 ZNF613 ZNF626 ZNF688 ZNF623 ZNF594 CBLL2 ZNF582 ZNF622 ZNF675 KRABD4 ZNF574 ZNF584 ZNF575 ZNF655 ZNF625 ZNF668 ZNF587 ZNF670 ZNF678 ZNF677 ZNF614 ZNF607 ZNF639 ZNF654

Column: CIN-13-2014-021-s001.pdf-229-ZNF689
Genes (67): ZNF718 ZNF792 ZNF841 ZNF775 ZNF764 ZNF85 ZNF84 ZNF91 ZNF80 ZNF839 ZNF714 ZNF706 ZNF70 ZNF772 ZNF92 ZNF8 ZNF740 ZNF783 ZNF691 ZNF790 ZNFX1 ZNF776 ZNF768 ZNF823 ZNF71 ZNF750 ZNF830 ZNF74 ZNF791 ZNF76 ZNHIT2 ZNHIT1 ZNF835 ZNF816 ZNF821 ZNF763 ZNF773 ZNF747 ZNF787 ZNF696 ZNF737 ZNF780A ZNF862 ZNF75A KRABD5 ZNF83 ZNF695 ZNF93 ZNF692 ZNF770 ZNF7 ZNF710 ZNF771 ZNF786 ZNF700 ZNF99 ZNF79 ZNF711 ZNF701 ZNF707 ZNF75D CHAMP1 ZNF703 ZNF746 ZNF765 ZNF800 ZNF777

Column: CIN-13-2014-021-s001.pdf-230-ZNHIT3
Genes (35): ZYX ZPBP ZSCAN21 ZSCAN5A ZP2 ZNHIT3 ZPBP2 ZZZ3 ZRSR2 ZSWIM1 ZP3 ZSCAN29 ZZEF1 ZUP1 ZRANB2 ZRANB1 ZNRF1 POLR1H ZSCAN20 ZSCAN10 ZSWIM3 ZP1 ZSCAN2 ZXDA ZW10 ZSCAN18 ZSCAN16 ZXDC ZNHIT6 ZWINT ZSWIM7 ZSCAN4 ZNRF2 ZNRF3 ZRANB3
